Paper: PMC11954797 (part 3 of 3)
Gene lists read by software from the paper's tables and supplementary files (Rummagene). Names were converted to human gene symbols, whatever the organism studied; row order is not kept.

Column: mmc4.xlsx-Myeloid_cells-gene
Genes (1972): NBEAL2 HSCB MDH2 PSMA3 EEF1D EIF3I IL10RA SEC11C CCNB1 GNG2 KMT2C PHB1 HOXA6 PPARD IFNGR1 RTCB EIF3M BLVRA JUN YWHAZ CRELD2 BCCIP ZFAND5 ZFC3H1 MTMR10 USP14 EDF1 TMEM258 SLC43A2 UBE2C MTA1 GNG5 TOMM20 RAB1B UBQLN4 NUSAP1 SEMA4B ATP6V0D1 PRCP DPCD SEPTIN9 NDUFB6 RPL11 CYCS PDE4B TSPAN15 CSNK1D MARCHF1 STMP1 TXNDC17 TGFB1 CSRP2 RPS3A UCHL3 RPL30 EIF4A2 CD74 NEURL1 NUAK1 FKBP3 LRRC59 FBXO34 SEC62 HOXA7 HMGCR WIPF1 RTN4 RFTN2 EIF4B DEF6 SET ZFPM1 UBL3 COPS7A SLC40A1 RBP5 POLR1D TUBB2B PIK3R1 DECR1 HSPD1 CCND1 C1QC RAB10 HSPA5 GLCCI1 FAS TCERG1 SWAP70 OAZ1 CCR5 THYN1 HNRNPA1 MTMR2 ZCCHC24 PIK3R5 SAR1A RASSF1 YME1L1 MDN1 DTD2 RPS6KA1 RAB30 MEF2D WARS1 LITAF NDUFS8 PFDN6 RPL23A CYRIA FASTKD4 C1QBP YBX3 RPL34 PTGES3 NCAPH2 RASGEF1A SYNGR3 TBL1X CNPY3 RBPJ EZR UBE2S RCOR3 HAVCR1 RAB5A BIRC3 MYO1E MRPS24 SAXO6 SUMO3 TXN ALDH7A1 GPATCH4 AGPAT5 KIT TMCC3 SUPT5H GSTA3 C1QB TMED10 RPLP0 IRF4 MYO9B KIF11 CD83 HNRNPA3 HEMK2 PPIF HERC1 PPP3R1 SLC30A7 TIPARP SERP1 WBP2NL RBM26 NRIP1 MSN PDIA6 ZNFX1 RPL37A SLC66A1 TNFRSF1B POP5 NCKAP1L MT-CO1 HERPUD1 DNASE1L3 SURF4 BLTP1 MIF ATP13A2 ERN1 RPL18A PSAT1 FKBP5 LDHB TMED2 RNF13 ELF1 GAPVD1 SLC6A6 INCENP SCPEP1 MCF2L DOCK8 UHRF1 ERP44 OSTF1 NOTCH1 LPIN2 SNRPF CD164 PRNP MT-ND3 NDC80 UBB RPS4Y1 MECR TMEM203 RASSF3 SKI PDE4D ANXA11 DGKZ BAZ1B COX5A RPS24 EIF3A FEN1 SEC63 GSTM2 MACF1 PABPC1 HMGB1 CST3 PSMD12 DERL1 POU2F1 SLC37A2 NET1 LYZ SLC25A24 SIKE1 SLC16A3 SRPRB SLC35B1 VEZT EI24 MRPL48 CD3D SEC22A STT3B NR1H3 SNRPE PRKCD DCXR PAICS HSP90B1 P4HB CKAP5 MRPS12 ARFGAP3 CREB3L2 FYN CYSLTR2 COPS5 PSIP1 RUFY3 EIF2AK4 RBBP6 MYL6 PMAIP1 RGS3 CTSA SPEN TMEM43 PDIA5 SLC66A3 SASS6 SMARCC1 PTAFR MPPE1 RCHY1 NUDT21 FAM107B YTHDC1 PRP4K TPM3 MYDGF DUSP7 RASA2 UBE2G1 TXNDC11 AIF1L PIM1 RPL23 TMED3 CDC42EP4 TP53INP1 RER1 DAD1 SELENOS FBXO5 CCNG2 JAK1 BTF3 ATP1A1 MCL1 LAMTOR3 AK1 SERF2 STAT5A SLC2A14 TAX1BP1 QSOX1 SRI MRPL3 EIF4EBP2 G6PC3 MCFD2 SAMSN1 RACGAP1 PRELID1 LRRFIP1 UBE2D1 ITGAV PWWP2B PARP1 TMSB15B BIK SCAF11 EMC7 KLF2 FBRSL1 SIL1 EIF3J PLIN2 ATP5MK GM2A IMMT LIMS1 OSTC TXNDC12 GNA13 PLOD2 VPS13A ARRDC3 RBIS MAGT1 SNAPC5 RNF11 BCL2 AFF2 AKAP1 EDEM3 RAB43 LGALS3 CANX NRK TPMT RAPGEF1 LCP2 NUB1 SVBP ATP6V1B2 CEP55 NDUFV3 HDDC2 ANXA5 MTPN DOCK10 METTL23 TNIP1 FTH1 ELOVL5 TNFAIP2 SOCS3 MRPL15 SNX10 MRPL18 SDHD SSBP1 RPL13 ACTB CARHSP1 CALM1 HNRNPH2 SPI1 LIMK1 TIMM8A HDAC7 CENPP PRDM8 FBXW7 SRM VAMP4 GMDS STMN1 CD48 H2AJ SLCO2B1 ATRN CCPG1 UBE2W ITPR1 HELZ GPX1 P2RY4 DNAJC3 TTC32 ATP5MF PSMD7 VMA21 ARHGAP45 THOC7 OTUD6A PTPN22 MICOS13 SH3BP2 CST7 ALDOC PSMA4 RAD18 GRP UQCRB FNIP1 RPL38 PSMB4 EIF4G3 SBNO1 BCL6 PTPRC BCAP31 RPSA2 EIF5 MRPL17 ICOSLG BORCS6 TGFBR2 NPM3 IFI30 UTP3 REEP5 MXD1 SMC4 SNX9 MMP9 TOP1 FMNL1 DNAJC9 NCOA7 VAV2 LBR NUCLEOLIN ASF1A RGS14 SP3 CYBC1 USP45 GLT8D1 SQSTM1 ENO1 BIRC5 TKT MCM6 TYSND1 MIS18BP1 HDLBP APBB1IP ECHDC3 PEX10 PSMB1 RNASEK UBTD2 PER3 RPS29 TMEM141 VAV3 TMEM267 RAB29 NDUFC2 LY86 DLGAP5 EIF2AK3 SEC61B BRI3 DCLRE1A NDUFS6 CENPN KIF18A ACTR3 LDHA BIRC6 TOMM22 MGST3 COXFA4L3 RGCC COXFA4 SOD2 GPR183 DAPK1 DNAJC8 GRN DUSP12 FKBP4 COPS7B CHCHD3 TMEM131 SLC7A5 AIMP2 CD79B CADM1 OCIAD1 SPOPL SOD1 ATP6V0B CHD7 CPSF4 DNAJA1 PID1 EIF3F C10orf71 IFRD1 CIB4 ERO1A RASGRP1 BBS5 ARL6IP5 PSMA1 SMAD1 STAT3 NUDT1 DERL3 RAD51 MRPS26 LBH FNBP1 GOLGA4 AKAP9 SAP30 DAP FAM162A RRBP1 MBNL1 CENPS SMC2 COPA KLHL42 TMEM268 ERN2 RC3H1 PACSIN2 TBC1D8 KIF20A RAP1B SRSF10 OLA1 HACD3 USP15 MT-ND1 CBLB RP2 CLIC2 PABIR1 UPF3B SEPTIN2 AHR CAB39 LAMP1 CDC45 ATF3 BPNT2 GIGYF2 SYNCRIP RASAL2 ZNF326 FGR PTRH2 PTGDR HES4 ADD3 BEND7 EMC3 HES1 TPP1 BTF3L4 ITGB1 FICD PRDX4 EHBP1 CDC42 H3-5 POLE2 PAK2 RAB3A TALDO1 ST3GAL2 AIFM1 ATP2B4 ANXA1 GRK3 LRRFIP2 CNIH4 ATP6AP2 PPT1 CENPC NCF2 PSMD3 SSRP1 MRPL43 PLAC8 R3HDM1 ILK GORASP2 PIK3CB FN1 MT-ND6 SSR1 EIF3G RPL4 UBL5 TMEM214 EEF1A1 ZEB2 MYC NCAPD2 TLE4 EAF2 TIMM17B COQ10A CD44 B2M SETD5 UBE2B EIF4G2 MRPS23 CC2D1B KPNA2 TMSB4X KNSTRN TBC1D15 WAPL RNF220 PRDM1 RPL10A RAB4A TOP2A KPNA4 DEDD HCLS1 HAUS1 RPS10 DNMT3A CCND3 AHCY PLCL2 RALGAPA1 EXOC3 NDUFB1 HSPA8 TICRR SH2D6 RAB39B POLD3 EFHD1 RPS27L TMEM64 IBTK MRPL40 RPS17 MRPL19 POLE3 CFAP20 DNAJC2 LMF2 SRP19 WBP1L NDUFB8 CKB CCNI BID ATF4 SSR2 EIF1 MARK1 RPL15 ATP5F1D CDCA7L UBE2H KCNK1 POLR2E NME2 SLIRP MESD GNAI3 SLC4A7 ARF1 ERAP1 GPI TAPBP SMARCA1 FDFT1 FAM185A FRMD4B CENPK DIAPH2 GNLY ACTN1 WDR77 TMEM97 RREB1 NIP7 AK2 CSTA UEVLD ALYREF MRPL51 FKBP11 NHP2 TENT5C MRPL22 TIMP2 DIPK1A CWC15 UQCR10 ATP6V1A ERGIC1 CORO7 GALNT1 ORC1 SMAP1 COX6A1 CRIP1 NATD1 RGS1 MCM2 ANO5 PXMP4 MAFF LCP1 EIF4EBP1 MAP3K7 EPN2 MORC4 HIPK2 RPS2 MIA3 RPS28 ECT2 HIKESHI ALG2 S100A4 TMEM87A ZBTB37 OAF ARPC4 CTSZ MRPL34 SRSF6 COX7A2 MRPL21 CETN3 PSME3IP1 RAB14 DDX6 TOMM7 EIF2B2 TUBB6 AP2M1 COPZ1 NRBF2 NSD3 ANAPC1 FARSA NRDC PTPRE GLRX3 ZNF831 LRRC20 ATP5MJ WNK1 NDUFA1 PYCR1 NDUFAB1 PIK3R6 BASP1 MAN2A1 HIC1 PSMA5 SPSB1 DAB1 S100A6 CHAC1 ATP6AP1 B3GNT2 MFSD2A FXYD6 SDF2 ARCN1 MRPS25 PLA2R1 NASP ARHGAP12 CDC37 MRPL33 RERE TARS1 HHEX B4GALT1 MAP2K3 TUBA3E MYH9 BHLHE41 SEPTIN5 COX7C TGFBI SEC31A CSF1 MDM2 PNN HYOU1 CCNL1 RAB5B HSPE1 PSMA7 ARHGAP18 RASSF5 CCT8 CENPF DSTN EIF2D MARK3 ST7 PHF12 MPC2 SDC4 SH3BGRL ARL4C ZC3H12C ITPR2 HMOX1 CKS1B CHST13 CKAP4 UST MAML2 HERC2 DOCK9 DSCC1 COPB2 RUBCNL PLBD1 HIPK3 LTA4H RPA3 ARHGAP11B LYN SP1 PLA2G7 NDC1 C1QA ADGRG2 TERF1 TPM4 METRNL RUNX1 JAK3 CLN6 ANKRD11 RASSF2 CREM SH3PXD2A RPL36AL RPL19 PACS2 TCEA1 IDH2 MRPL32 YIPF1 HDGFL3 JAGN1 WDSUB1 IRF8 HSPA2 TPD52L2 MARCHF8 DDX27 NDUFA6 SLK KIF4B HYPK HOXA4 CBX3 UNC13D MMADHC MOGS ENAH EEF1B2 TXNDC5 RRM2 SMIM20 SLC35B2 ARID3A LPCAT2 HS6ST1 JPT1 RAB7A ETV6 COX7A2L LMAN1L CYBA TRIO MYO1F CAPZA1 CLNS1A EVI2A ACTG1 TGFB1I1 S100A12 PEDS1 TMEM39A DUT RNH1 ARPC5 YARS1 MCM5 MZT1 RPL7A NDUFB5 FAU PTPN21 PDIA4 GLS2 ATP5PD HSPA13 KIAA0319L TIMP3 EPS15 MRPS28 CD99 MARCO KDM5B SRP54 IRF2 SSB RPN1 CTSB TMED5 RPL36 RRAGD VPS37B RAB20 AARS1 BRCA2 MAN1A1 PMP22 RUVBL1 CBFB TGIF1 MTFR1 ATP5F1B RPL3 CREBRF G2E3 SRP68 DGKD ADH4 PDIA3 RPL31 HSP90AA1 IL6ST LAPTM5 ZEB1 DPAGT1 LIPA FANCL NDEL1 TMEM208 ACP5 ZNF706 UBFD1 CUX1 USP36 SLC4A2 SEPTIN6 PSMC5 RFC4 NPC2 DOT1L PTPN6 FYCO1 PSMD10 ACTR2 ITM2A UBE2J1 CD300LG S100A11 CHCHD10 ABCE1 HMGB2 CYB5A SEC13 AIMP1 DUSP1 BAK1 BIN1 CD47 STK26 RAB11A MCM3 PDGFA ARPC3 TRAM1L1 IFT20 APLP2 IGSF1 RANBP1 SH3BGRL3 PLEK FBXW11 ATP5MC1 SNAPC3 TMEM9B CSRNP1 RPL37 CCT6A NUF2 PGK2 TBC1D9 FOSB LGMN ERGIC2 B3GNT3 AUP1 MTSS1 EDEM1 ELOC ABHD17A MAP3K5 BET1 MRPL50 BANK1 TIMM22 CDK5RAP3 SERBP1 PPIB SLC24A4 MPC1L ADGRG6 NDUFA8 SIAH2 GRAMD4 RNASET2 MT-ND2 RAD21 NHERF1 FKBP1A ARHGAP30 IL18 LPCAT1 TRIM59 MCM4 DDX5 IMPA1 CEBPZ S100A10 NDUFA10 ITGB3 PFDN5 MERTK TAX1BP3 H3-3B LRBA MED7 RDX ARPC1B CSF3R MAPK9 MOB3C STIM1 DENND1B METTL16 RWDD1 ADIPOQ XPO1 FABP3 SNAP91 UFM1 STAMBPL1 MARCKS TCP1 ASAP1 PRR5 SRP72 VCAN BTAF1 NDUFA13 EIF3B TM9SF3 ACVRL1 SERTAD2 FERMT1 PIP4K2A SCCPDH RFX7 IGFBP7 FKBP9 FSBP RPS12 MAP3K8 ADCY7 ERH ZFP36L1 SH3BP5 PDE3B CMIP SLC5A6 MAK16 REL PSAP DHX37 RNASE6 MEF2C TSC22D4 ALCAM IFNGR2 STK40 TIA1 IL1RAP RPL35A CHTF8 ZC3H15 EZH2 RABGAP1 THEM4 ALDH18A1 CYRIB MRPL58 RPL27A NOP56 VIM RPL7 SNX22 GINS1 FARP2 TMEM263 FKBP14 PARK7 KIAA0232 NAV2 CTSS TRAPPC4 BAZ2B AGO3 MRPL57 TM9SF2 TFDP2 NMNAT3 ELOF1 TLN1 TMEM106B MOSPD1 UQCRFS1 ASAH1 UTP20 PCMTD1 RNF130 KLF13 CHAF1A PRRC2C PDHB DBNDD2 RPL29 CCL4 PPIL1 ZNF644 SAP18 CDV3 GAPDH UBA52 EIF2S1 RPS19 ATP6V0A1 TEX12 VSIG4 RPL6 RASGEF1B IRAG2 PIM3 DNAJC10 NDUFS7 POLR1F RPS26 NDUFS5 NCLN CALR CCT7 RPS13 ASPM TK1 SNAP29 NCAPG IL20RA ATP6V1E1 KRAS ID2 MT-CO2 COPE CDK6 TWF2 GNS TUBA1A BRMS1L ATP2B1 TSC22D1 AURKAIP1 MT-ND4 ATP6V0E1 SEC61G ACTL6A TIMM13 NUCB2 NDUFA12 FLT4 SIPA1L2 PI4K2B NDUFV1 ITPKA SPDL1 SCAP SLC23A2 UROD KLHL18 BNIP3 RRAS SNRPD1 ITGA4 EIF2S3 MRPL28 YTHDF2 DDOST H2AX NPEPPS EIF5A2 IMPDH2 NUS1 MRPL44 TAGAP MRPL54 RUNX3 RBMS1 ZNHIT3 MAD2L1 FAM133B C3 ELL ATP6V0C CASP3 KGD4 PRDX6 PDCD5 CCDC186 SRPRA STT3A TNFRSF1A NOP58 HOPX HMGCS1 EIF3L STX7 HOXA5 PGD ABCC4 ARL8B PRELID3B SRGAP3 DCK MAIP1 IFNAR1 ANTXR2 PTTG2 TCF12 PTPN11 TARP FLNB ZBTB46 METTL24 TTC27 GMNN RPS27A LYAR RPL22L1 YBX1 RPL14 PLAGL1 UTP25 BTG2 VCP CSTB RNF126 ACSL1 DENND4C PLS3 EXOSC1 PSMA2 RPL8 SEC14L1 ENY2 CHURC1 MYO5A SIK1 ABCA1 SYNE1 XPO6 KIF15 CEBPZOS UBE2G2 WWP1 DDRGK1 TIAM1 CALU RPLP2 STX2 OTUB1 CD82 VBP1 AP2A2 RPS3 PPA1 TMEM63B ARID5B SPTY2D1 NDUFA5 IFI6 KIF23 CSF1R TPT1 MRPL9 CCR8 PPIG RPLP1 ATP5ME ERLEC1 ZBTB38 AKR1B1 ATAD5 KAT2B SREBF2 LSM3 HJURP RPS6 UQCRC1 PIGX POLR2L SAT1 PRPF40A RCN2 NFKBIA LEPROTL1 CASP8AP2 ACBD3 TVP23B PCNT ACAA2 LRRK2 SEPTIN7 URM1 GHITM HELLS SEH1L P2RY6 GNE SPTBN1 CMTM3 CTSV ALG5 REV3L CREG1 RPL12 DKC1 EFHD2 LY96 RPL17 CXCL13 SLC25A4 TMED7 SH3PXD2B PHPT1 TNIP2 SEL1L FUCA1 CKAP2 RPL27 RPS27 IFIT5 RPS15 BSG CTSC RIF1 TENT5A CEP162 ROCK1 EIF3D YIPF4 GPR137B CLCN7 TRIB2 CDKN3 NARF MDM4 NINJ1 IARS1 CNTRL SPCS3 MTCH2 ANAPC5 MYBL2 ARPC2 ELK3 IFNG PLEKHB2 RAC2 PTPMT1 IER3IP1 PDCD4 MAGOH RAD23A NPM1 BRCA1 ACSBG2 MAFB RARA ATRX ATP1B1 STK10 GOLIM4 FOS HNRNPU NCOR2 RPS14 OSBP HINT2 RACK1 JUND MT-CO3 LMAN2 ZYX CELF1 CSNK2A1 PLEKHA1 CTSD CENPW SLC35E3 NT5C2 GRAPL CCDC88A HK2 ATP5MC3 CYB5R2 PEBP1 TNFRSF6B FASN CDCA3 BAG3 SNRPD2 SEMA3D E2F1 ZFAND6 DMXL1 SMAD6 DARS1 PAPSS1 ANKRD13A COMMD1 ST8SIA4 MDH1 PHTF2 RBM3 SNRPN SLC16A1 MAD2L1BP PNRC1 DRAM1 IKBIP INHBA CALML4 IL4I1 TCF7 CALM2 EBAG9 BHLHE40 MAP4K4 HSD17B10 SLC7A3 NUTF2 YWHAB RPL9 GNB1 RAB5C PCNA ATP5PB DUS1L EPRS1 GRSF1 RPS11 TBL1XR1 LFNG SINHCAF TPI1 MTFR1L TOMM6 RRS1 PIK3CD JCHAIN TMPO FYB1 RPS6KA5 SLC25A5 SEC11A SNU13 TENM3 RAP1GDS1 OXCT1 NADK FCER1G MPP1 IL13RA2 NUMB NDUFB3 FCHSD2 ARF6 DNAAF9 MT-ND4L RPS16 RFTN1 TNFRSF13B MRPL35 VDAC2 MRPS11 COX7B RBM17 USP1 H3C10 IQCB1 KIF5B BMP2K PLSCR1 MRPS14 ST6GAL1 PSMB7 IL1B COX4I1 ATIC ATP5PF PSMB6 BCL11A DNAJA4 CYB561A3 BZW1 SHTN1 CTSH SLA DPM2 IL6R CHMP4B HIVEP1 IPO5 SGMS2 UBQLN1 SH3KBP1 MRPL38 ARHGEF6 SDF4 C9orf78 ARHGEF18 COX5B CDKN1A PGRMC2 PCF11 MT-ND5 GADD45B SREBF1 REXO1 CYBB MBP CXCR4 PGLS PSMB2 DCUN1D5 SLC19A1 GNAI2 TMEM223 IL16 TCF3 GADD45G TMEM181 HBEGF LGALS2 RSL24D1 PIGBOS1 DHODH CCDC88C RAMP2 TLR4 NDUFB7 ZC3H13 ITGB2 PPDPF CAST MICAL2 NOTCH2 HSPH1 TMCO1 DDX3X CUL3 RHOQ NUDT16L1 HMGN4 DIPK2A ALG12 VMP1 SRP14 DCLK3 CDK2 DGUOK ADSS2 ARGLU1 ST3GAL1 SGPL1 INSIG1 COTL1 UQCRHL NDUFB2 HMGN1 RPS15A IVNS1ABP CENPI NDUFS3 XBP1 SATB1 YIPF5 TGM4 PTPN13 ZBED1 ATP6V1G1 NMRK2 ETFA PRDX3 HM13 SLAMF8 FOXG1 VPS29 ARHGAP27 H2AZ2 PHF10 ARHGDIA KCNMB1 SLC16A6 OAT HNRNPAB FAR1 COX6C FLOT2 TUBA1B HTRA2 CHST2 CNTNAP1 STXBP1 NFKB1 PDLIM5 FHOD1 TRAF5 KLF6 TIMM10 CD81 SNRPD3 MRPS31 PLEKHO1 HPGD UBE3A CD80 RAC1 ATP5F1C NPTN RPS8 FARP1 LAMP3 CNIH1 TMEM242 PPP1R12A ARHGEF12 CTTNBP2NL PLAU MLF2 EIF3H H2AZ1 ARRDC2 RASGRP3 IAH1 TRMT61A PCBD2 ALG6 ZFYVE26 UQCR11 CYTIP ANP32B ST6GALNAC4 WSB1 GPX3 IGF1R RCSD1 VAC14 MAP7D3 MAPRE1 IQGAP2 PGAM1 PIK3AP1 SDCBP NCKIPSD ANXA2 CBFA2T3 RPS7 PITPNM3 HECTD1 CLTC ZFAND3 IL1R2 CCNL2 RPS20 PLK1 ZNF593 MTFP1 NAT10 PNRC2 CIAO2B SMAP2 MARCKSL1 CYTH1 MT-ATP6 NIBAN1 NDUFB9 LRR1 CXCL8 GLRX ARL1 WDR5B WDFY3 SDHAF2 SELENOK IRF1 DNAJC1 RPL21 CDK5RAP1 EEPD1 RIOK3 MRPL12 PPIA TMBIM1 CHMP2A BRD1 HIF1A TATDN3 LRP1 HTRA1 CCL1 SGK1 MRPS21 BICD2 RHOB NOL7 RPS21 EMP1 NUP37 GPAT3 DEK PNISR BTG1 MAN2B2 CHAC2 HSPA9 MAL2 SLC45A3 N4BP1 RRM1 GSTM3 LASP1 PTPRJ ASH1L RCAN1 PSMG3 LAPTM4A DENR PUM2 AP1S2 PSMD13 MGAT3 CCT2 CTPS1 DTD1 ACAD9 WASL TMBIM6 B4GALT4 PPAT CLTB FABP7 RPL39L NSMCE3 RUNX2 NUP43 CUL5 RPN2 THOP1 EMC6 CARD9 SKAP2 MRPL37 MT-CYB PPFIBP1 NDUFA2 CORO1C RFFL SOCS1 PITPNA NEDD9 CAPN11 LY6E CAPZB C1orf159 ASS1 NAA50 HPF1 PTGER4 POLE4 KMT2E MYLIP TSN PSMD2 MCTS1 MTHFD2 MBNL3 SEC61A1 MRPL23 KTN1 ZDHHC6 KHDRBS1 FGD4 SSR3 LAP3 DENND5B ANAPC13 PPP1CA DRAM2 FES SMPD1 ABCC1 IKBKE ABCC5 TUT4 EVL MANF OASL RHOA SLC2A6 MT4 RAB8B RPL24 ERGIC3 RPL32 BLMH RELL1 PITHD1 MID1IP1 TMEM120A RFC5 EIF2S2 HMGB3 TTYH3 PSTPIP1 CCR2 TNS1 PLK3 EIF5B RPL22 MARCHF5 SSH2 EEF2 TMEM123 TET2 PDAP1 RPS23 NDUFB10 NAP1L1 METTL6 GINM1 CDH2 DUSP5 GOLM2 ASNS MICU1 HDAC2 TNFSF13B JMJD1C BLCAP PKLR SPCS1 SPIC ARIH1 ANKRD44 CLIP1 NEK6 UCHL5 POU2AF1 NUDCD2 JADE1 SCD SLC25A3 PALD1 RPL26L1 COPG1 GNG10 CDK1 RAB7B DUSP10 MGAT2 RPL5 TRAF3 ATP6V1H ITGB5 SMOX NFKBIZ NUCKS1 PRDX1 BZW2 SLC1A4 UQCRQ TAB1 LSM6 UBE2E1 BCL2L10 KDM7A GRK2 RPL35 HDGF ARHGDIB NR4A1 CCT5 DBI STAB1 NDUFB4 HSPB9 ATP10A RBX1 TBL2 HADHA DNAJC7 MAPK4 ARID4B LATS1 PSMD1 SDHC NFE2L2 ERP29 BRD2 SYNGR2 OGDH MIS18A KDELR2 TPX2 FNDC3A CELSR2 EMG1 IRAK2 MITF EHD3 SNRPA1 SPC25 SDF2L1 STOML2 UGDH MIDN TIMD4 GCSH JARID2 MGST1 ACAT1 PPP1R16B TNFRSF21 HIVEP3 PTGS2 TLE5
